Paper: PMC12446996 (part 3 of 3)
Gene lists read by software from the paper's tables and supplementary files (Rummagene). Names were converted to human gene symbols, whatever the organism studied; row order is not kept.

Column: PHY2-13-e70571-s003.xlsx-G-Unnamed_0; PHY2-13-e70571-s003.xlsx-G-ID; PHY2-13-e70571-s003.xlsx-G-Symbol
Genes (115): SRL, GNAS, DDIT4L, DES, SLN, MB, COX7A1, SAA1, HJV, DDN, TCAP, NEB, HSPB7, OBSCN, PYGM, FLOT1, ATP2A1, TNNT3, COX6A2, ATP1B1, MYH2, SGCA, ACTN3, RYR1, FLNC, MYBPC1, PDE4DIP, KLHL41, TNNT1, ATP2A2, FHL3, EEF1A2, MUSTN1, CKMT2, SELENOW, TNNI1, MYL11, BRI3, SYNPO2, MYL1, PDLIM7, ANKRD23, STAC3, ENO3, MYOZ1, GPX3, SMYD1, LDB3, MAP3K20, FXYD1, CMYA5, HSPB6, TPM2, TRIM54, TMEM38A, PKIG, BIN1, DMPK, ACTN2, NFE2L1, HRC, ATP1A2, TPM1, COQ8A, TMOD1, NIPSNAP2, TNNC1, ACTC1, PKIA, ANXA11, NDRG2, HSPB2, CORO6, PDLIM5, SPTB, CHGB, KIF1C, SMPX, PADI2, SHISA4, TRDN, CRYAB, IL32, CASQ1, PVALB, SH3BGR, PDLIM3, NRAP, ANK1, PFKM, TBX15, CKM, NDUFB10, PTP4A3, PPP1R1A, DHRS7C, SOD2, SDHA, SMTNL2, SAA2, MYH4, SLC25A4, AK1, SVIL, CSRP3, MYH1, SYNM, MYOT, TNNC2, APOBEC2, SEMA6C, TTN, ZNF106, SCN1B, PCNT

Column: PHY2-13-e70571-s003.xlsx-H-Unnamed_0; PHY2-13-e70571-s003.xlsx-H-ID; PHY2-13-e70571-s003.xlsx-H-Symbol
Genes (28): ABCC11, TAT, GLYATL2, HPD, PDP1, SPINK8, SCGB1D2, CDH19, IDS, ALPL, NRXN1, ZNF559, PIP, CRISPLD1, SCN7A, ENHO, CYP4Z1, VCAM1, KAZALD1, TNMD, PRTFDC1, TTC36, PDZD4, TPK1, SEMA6D, SCGB2A2, ELAPOR1, DOK6
